Gene lists read by software from the paper's tables and supplementary files (Rummagene). Names were converted to human gene symbols, whatever the organism studied; row order is not kept.

Genes (31): ADAM17, AICDA, ATG16L1, CARMIL2, CCR6, CD40LG, COL7A1, CTLA4, DOCK8, FERMT1, FOXP3, FUT2, IKBKG, IL10, IL10RA, IL10RB, IL23R, LRBA, MALT1, NOD2, PLCG2, RAG1, RAG2, SLC11A1, STAT3, TNFSF15, TRIM22, TTC7A, WAS, XIAP, ZAP70
Column: fped-10-714054.nxml--Unnamed_0
Caption: have summarized the existing and relatively comprehensive research conclusions, providing intuitive and useful conclusions (**Table 1**)  List of gene mutations associated with monogenic VEO-IBD and IBD-like colitisImmune dysregulationNOD2ATG16L1TRIM22IL-10IL-10RAIL-10RBFOXP3Hyperinflammatory and autoimmune disordersXIAPSLC11A1CTLA4PLCG2STAT3IL23RCCR6TNFSF15Shp2miR-320alet-7cT cell, B cell, and complex function defectsLRBAZAP70WASCARMIL2RAG2RAG1DCLRE1C/ARTEMIS95MALT1DOCK8CD40LGAICDAEpithelial barrier function defectsCOL7A1ADAM17IKBKGFERMT1TTC7AGUCY2CDKN2B-AS11CircRNA_103765Claudin2HuRmiR-126OthersFUT2

Paper: PMC8921506
